Gene lists read by software from the paper's tables and supplementary files (Rummagene). Names were converted to human gene symbols, whatever the organism studied; row order is not kept.

Genes (63): SLC4A1 PON3 CNDP1 APOA4 APOM SERPINA1 PPL HBG1 NPNT SELENOP HPR ITIH2 C3 KRT2 HBD AGT SERPINA10 SERPINA7 ADD2 EPB42 DPP4 S100A6 SERPINA6 APOF RAB11A BLVRB CD99 CCL14 COQ8A FLNC SPP2 CD81 HGFAC CA1 SERPINF2 LRMDA BPIFA1 ARG1 GPLD1 CFB MYOC PRKCH RHCE SERPIND1 ANXA2 SERPINA4 IGF2 CRIP1 BPIFB1 PROCR PON1 SCGB3A1 NRGN ITIH1 TGM2 SERPING1 HBB VTN APOL1 CD151 F12 CPN1 FCHO2
Column: 12935_2025_3792_MOESM2_ESM.pdf-0-Protein

Paper: PMC12023671
